Gene lists read by software from the paper's tables and supplementary files (Rummagene). Names were converted to human gene symbols, whatever the organism studied; row order is not kept.

Genes (9): MRPL23 MRPL3 MRPL35 MRPL43 MRPS12 RPL13A RPL15 RPL8 RPLP0
Column: 13000_2025_Article_1699.nxml-Table_1-Unnamed_7

Paper: PMC12400670
